Paper: PMC13339114
Gene lists read by software from the paper's tables and supplementary files (Rummagene). Names were converted to human gene symbols, whatever the organism studied; row order is not kept.

Column: MDC3-9999-0-s007.docx-3-ACBD6; MDC3-13-2759-s006.docx-3-ACBD6
Genes (215): ACTB ACTL6B ADAM22 ADGRL1 ADPRS AFG2B AFG3L2 AHDC1 AIMP1 ALDH7A1 ALG13 ALS2 ANKRD11 ANO3 AOPEP ASXL3 ATP1A3 ATP5MC3 ATP6V1A ATP8A2 ATRX B4GALNT1 BCAP31 BCAS3 BCL11B BRAF BRAT1 CACNA1A CACNA1B CACNA1E CACNA2D1 CAMK2A CAMK4 CDKL5 CHD2 CHD8 CHKA CLPB CLTC COG5 COL6A3 COPB1 CTNNB1 CUX2 CYFIP2 CYP2U1 DCAF17 DDOST DDX3X DEAF1 DHX30 DNM1 DNM1L DRD2 EEF1A2 ELP2 EMC1 EMC10 ENTPD1 EPG5 FA2H FBXO28 FBXO31 FGF13 FIG4 FITM2 FOLR1 FOXG1 FRRS1L GABBR2 GABRA1 GABRA2 GABRB2 GABRB3 GABRG2 GAD1 GFM1 GNAL GNAO1 GNB1 GPR88 GRIA1 GRIA2 GRIA3 GRIA4 GRIN1 GRIN2A GRIN2B GRIN2D HACE1 HCN1 HECW2 HIVEP2 HPCA HUWE1 IQSEC2 IREB2 IRF2BPL ITPA JPH3 KAT6A KCNA2 KCNA4 KCNB1 KCNC2 KCNMA1 KCNN2 KCNQ2 KCNT1 KCTD17 KIF1A KMT2B LINS1 MAG MDH2 MECP2 MED20 MED27 MEF2C MFSD2A MICU1 MOGS MRM2 NAA10 NAA15 NACC1 NHLRC2 NKX2-1 NOVA2 NTNG2 NTRK2 NUS1 PDE10A PDE2A PI4K2A PI4KA PIGA PIGO PIGP PIGQ PMM2 PPFIBP1 PPP1R1B PRKRA PRUNE1 PSMC1 PURA RAB11B RARB RBL2 REPIN1 RHOBTB2 RTN4IP1 SCN2A SCN3A SCN8A SEMA6B SETD5 SGCE SHQ1 SLC13A5 SLC16A2 SLC25A22 SLC2A1 SLC30A9 SLC32A1 SLC38A3 SLC6A1 SLITRK2 SNAP25 SOX2 SOX6 SPTAN1 SPTBN1 SQSTM1 ST3GAL5 STXBP1 SYT1 TANGO2 TBC1D24 TET3 THAP1 TIMM8A TNPO2 TNR TOR1A TRAPPC12 TRAPPC4 TRAPPC6B TSPOAP1 TTI1 TXN2 UBA5 UBE3A UBR5 UBTF UGDH UNC80 VAC14 VAMP2 VPS11 VPS13D VPS16 VPS41 VPS4A WDR45 WDR73 WIPI2 WWOX YIF1B YY1 ZBTB11 ZBTB18 ZNF526 ZSWIM6
